Paper: PMC6972582
Gene lists read by software from the paper's tables and supplementary files (Rummagene). Names were converted to human gene symbols, whatever the organism studied; row order is not kept.

Column: IJC-146-895.nxml--Positive_markers
Caption: is not to say that fibroblast‐ and CAF‐associated markers have not been identified (Table **1**)  Markers used in the identification of fibroblasts and CAFsCAF markersFAPα‐SMA/ACTA2MFAP5COL11A1TN‐CPDPNITGA11NG2Fibroblast markersPDGFRα/βVIMFSP‐1/S100A4POSTNCOL1
Genes (9): PDPN, MFAP5, ITGA11, PDGFRB, VIM, FAP, POSTN, CSPG4, COL11A1
